Paper: PMC11799426
Gene lists read by software from the paper's tables and supplementary files (Rummagene). Names were converted to human gene symbols, whatever the organism studied; row order is not kept.

Column: 41598_2025_Article_88494.nxml-Table_2-Gene
Genes (8): RNASEH2C, MEN1, FGF19, CDKN2A, FGF4, MTAP, CDKN2B, CCND1

Column: 41598_2025_88494_MOESM1_ESM.xlsx-Foglio1-Genes
Genes (170): GNA13, ERBB2, AXL, ARAF, SDHD, ARHGAP35, TAP2, NFE2L2, WT1, RUNX1T1, FGFR1, RAD51B, CD276, PTEN, PCBP1, RET, BRCA2, ELF3, MLH3, AKT1, RARA, NF1, RUNX1, CCNE1, KDM5C, STK11, RECQL4, RNASEH2C, PRKAR1A, MRE11, XPO1, BARD1, CCND1, ATM, LATS2, FAM135B, ERBB4, TOP1, TNFRSF14, CD274, FGF3, BLM, TBX3, CDC73, PMS1, POLD1, EIF1AX, ZMYM3, FOXA1, MAP2K7, MSH2, PTPN11, AURKC, ASXL1, MAX, KIT, TERT, STAG2, GNAS, RIT1, RAD51D, PHF6, PDCD1, PARP4, SRC, FGF19, STAT3, PIM1, CDKN2A, CTLA4, CCND3, ATRX, ERCC4, ADAMTS2, MPL, PLCG1, DOCK3, BMPR2, DAXX, MYC, RNASEH2A, AXIN2, DICER1, CASP8, FANCI, CIC, MYCL, FANCM, HLA-A, RBM10, PDCD1LG2, POLE, CSMD3, FLT4, MEN1, XRCC3, BCOR, SDHA, AMER1, KMT2A, RPTOR, KMT2B, KDM6A, IKBKB, PPP2R2A, ACVR2A, BCL2L12, FLT3, PPM1D, PPP2R1A, RASA2, JAK2, CDKN1A, CDK12, EMSY, BRCA1, PIK3CB, FGF9, FGFR2, RNF43, ATR, EPCAM, ZFHX3, PSMB8, RAD54L, MECOM, PIK3CA, FANCE, NTRK1, MTAP, HLA-B, GATA3, RPS6KB1, SLX4, BCL6, NTRK3, CDKN2B, NBN, KLF5, AKT2, ZNF217, DDR1, MSH6, YAP1, FGFR3, DDX3X, TSC2, ZRSR2, FGF4, CUL4A, RAD51C, CDK6, PALB2, NOTCH4, CUL3, AR, PTPRT, BRIP1, ERCC2, FANCG, TP63, SPOP, IGF1R, USP9X, NOTCH3, CHEK1, GLI3, SMC1A, CUL4B, PARP1

Column: 41598_2025_88494_MOESM2_ESM.xlsx-Foglio1-Genes
Genes (61): FGFR2, CCND1, ELF3, STK11, FGF19, FANCG, LATS2, CIC, SDHA, MYC, MECOM, CDKN2A, PARP1, RUNX1T1, JAK2, MTAP, RNASEH2C, NBN, YAP1, KLF5, NTRK1, TERT, FGF4, PDCD1LG2, SDHD, FAM135B, TBX3, CDK6, BCL2L12, IKBKB, KMT2B, FGF3, ERBB2, CDK12, MYCL, CD274, HLA-A, FLT4, CD276, CCNE1, AKT2, AXL, AMER1, MRE11, FGF9, PPP2R1A, FANCM, CSMD3, RECQL4, ATM, KMT2A, DDR1, FOXA1, FLT3, EMSY, ERCC2, CDKN2B, ARHGAP35, RAD51B, FGFR1, CHEK1

Column: 41598_2025_88494_MOESM3_ESM.xlsx-Foglio1-Genes
Genes (66): NOTCH2, MSH3, MGA, STAT1, SMAD2, SMAD4, CSMD3, PARP2, TET2, RNF43, PGD, ERAP2, FANCI, HLA-B, USP9X, PRDM9, CYP2D6, APC, SPEN, DOCK3, FAT1, FOXA1, ATRX, EP300, EMSY, PRDM1, VHL, DSC1, NTRK1, BCOR, MEN1, ARID1A, FAM135B, FGFR1, ARID2, HDAC2, JAK1, PPP2R2A, CDKN2A, IKBKB, EPHA2, RASA1, NTRK3, FUBP1, SMARCB1, RPA1, ERAP1, CCND3, PARP4, MTAP, NF2, HLA-A, CDKN2B, MET, NCOR1, DICER1, FANCM, KMT2A, PMS2, DPYD, MLH3, FLT3, CD276, MRE11, ENO1, HDAC9

Column: 41598_2025_88494_MOESM5_ESM.xlsx-Foglio1-Genes
Genes (75): RASA2, MEN1, KLHL13, FOXA1, CBL, NTRK1, TBX3, FGF4, CDK12, ZBTB20, KMT2B, IKBKB, MTAP, CD274, CHEK1, AXL, RUNX1T1, ATM, ARHGAP35, GATA2, FGF19, KMT2A, CDK6, BCL2L12, SDHA, JAK2, CDKN2A, ERCC2, RECQL4, RIT1, SDHD, FGFR2, FANCG, MYC, HLA-A, KLF5, MYCL, STK11, CDKN2B, DDR1, FANCM, CIC, CCNE1, RAD51B, ATR, FGF9, ERBB2, LATS2, PARP1, RNASEH2C, PXDNL, TERT, PIK3CB, PPP2R1A, TP63, MECOM, FAM135B, AKT2, MAP2K1, CD276, FLT3, FGF3, CSMD3, NBN, FLT4, FGFR1, AMER1, MRE11, PDCD1LG2, YAP1, ELF3, CCND1, PRKACA, PARP2, EMSY
